Paper: PMC8257498
Gene lists read by software from the paper's tables and supplementary files (Rummagene). Names were converted to human gene symbols, whatever the organism studied; row order is not kept.

Column: 41375_2020_1082_MOESM4_ESM.xlsx-S1-Gene_refGene
Caption: Supplementary Dataset 3
Genes (44): ARHGEF15 ASB15 ASXL1 CACNA1H CEP170 CFAP251 CFAP46 CYP11B1 DNMT3A DUSP1 ENPP3 EXD2 EXT2 FOXL2NB GNL1 ITGBL1 KDM4D KDM5C KIAA1958 KIF25 LATS2 LILRA6 LOXL1 MC5R MMP24 MRPL12 MTMR8 POTEH PRAMEF15 RS1 RTN4IP1 SACK1C SATB1 SLAMF7 SLC17A9 TFDP3 TPTE TRIM64B TRIP4 USP9X WASF3 ZFYVE28 ZNF510 ZNF8
